Gene lists read by software from the paper's tables and supplementary files (Rummagene). Names were converted to human gene symbols, whatever the organism studied; row order is not kept.

Genes (151): COL8A1, CHI3L1, TMEM61, C1QTNF7, STMN2, SLC16A9, PGF, EDN3, TSPAN7, PKIB, FGFRL1, SLC25A34, ASXL3, PDZK1, GSN, S100A11, FXYD1, IFITM2, IER3, COL1A1, P2RY1, UBE2T, SLCO2A1, SLC22A3, COL5A2, TGIF2, HILPDA, MMP7, TNFAIP6, NFASC, TCL1A, MET, SFRP1, NDN, CHGB, PRKAR2B, AQP9, MIER3, TOX, TGFBI, EIF2S2, BHLHE40, BMP5, SCGN, SFRP4, TTYH3, PLAU, MTHFD2, PCSK2, PDPN, NAAA, CCR10, ANO5, MEX3A, SPP1, ECT2, SLC51B, SLC30A4, CKB, CXCL2, CXCL13, SLC2A13, PRKACB, PLAC9, CHGA, SLCO4A1, SEMA3E, IRX3, FHL1, ABCC1, CCL20, REG3A, WNT2, FRMD1, LTK, MMP1, ITM2A, PRKG2, CFD, CXCL1, CDR2L, THBS2, C7, KRT80, SLC6A19, RBM24, TMEM100, GPX3, MMRN1, SPARCL1, CCL13, ITM2C, TRPM6, PLAC8, HYAL3, WT1, CHRDL1, CDH3, SCIN, NFE2L3, CEBPB, ATP11A, DENND5B, TSPAN1, SOWAHA, SLC17A9, SEMA6D, SLC27A6, GNAI1, BEST4, GCG, PMEPA1, FFAR4, SLC6A14, LRRC66, PALD1, ENPP2, MAMDC2, S100A2, RCAN2, EPB41L3, NAP1L2, SLC38A5, SRI, FKBP10, DDIT4, FABP4, EDIL3, HCAR3, CXCL6, CA7, HEPACAM2, EREG, SCN4B, DENND2A, EPHX2, CXCL3, PARM1, BEX4, ADAM12, FSTL3, GDPD5, SHMT2, FSIP2, ENPP1, ACKR1, SERPINH1, SCGB2A1, IL11, PDE6A, SBK1
Column: 41598_2025_7015_MOESM2_ESM.xlsx-Sheet1-Gene; 41598_2025_7015_MOESM4_ESM.xlsx-Sheet1-Gene

Paper: PMC12215021
